Paper: PMC6992527
Source: Rummagene, which extracts columns of genes from supplementary tables. Genes are given as human symbols even where the study used another organism, and not in the table's order.

Column: v1.xml-Table_2-Gene
Genes (7): DLX6 FOXI2 GLI1 HOXD11 NOD2 PPARGC1B WNT16

Column: v1.xml-Table_3-Gene
Genes (7): HOXC11 HOXD11 KLF13 LIF PRKCQ TLR6 WNT16
